Paper: PMC11983757
Gene lists read by software from the paper's tables and supplementary files (Rummagene). Names were converted to human gene symbols, whatever the organism studied; row order is not kept.

Column: 12967_2025_6313_MOESM4_ESM.xlsx-2126003_1_Protein_Export_FINAL-Unnamed_1
Genes (862): ABCD2, ABCE1, ABCF1, ABI3BP, ACAA1, ACAT1, ACBD3, ACLY, ACOT2, ACOT7, ACTB, ACTC1, ACTG1, ACTN1, ACTN4, ACY1, ACYP1, ADAM9, ADD1, ADH5, ADK, ADPRS, ADRM1, AEBP1, AGFG1, AGRN, AHCY, AHSA1, AHSG, AIFM1, AIMP1, AIMP2, AIP, ALCAM, ALDH18A1, ALDOA, ALDOC, ALYREF, AMD1, AMPD2, AMPH, ANXA1, ANXA11, ANXA2, ANXA4, ANXA5, ANXA6, AP1B1, AP1G1, AP1M1, AP1S1, AP2A1, AP2A2, AP2B1, AP2M1, AP3B1, AP3D1, APEH, APEX1, APLP2, APOA1, APOH, ARCN1, ARF3, ARF4, ARPC2, ARPC3, ARPC4, ARPC5, ARSA, ARSB, ASAH1, ASPH, ATG3, ATL1, ATOX1, ATP5PD, ATP5PF, ATP6V1D, ATRN, AXL, B3GALT4, BAG2, BAG3, BANF1, BASP1, BCAP31, BCAS2, BCAT1, BCCIP, BICD2, BID, BIN1, BLMH, BMP1, BOLA2, BPNT1, BRK1, BST1, BTD, BTF3, BUB3, BZW2, C1QBP, C1R, C1S, C6orf58, CALB2, CALD1, CALM1, CALR, CALU, CAND1, CAP1, CAP2, CAPG, CAPZB, CARM1, CAV1, CBR1, CBX1, CBX3, CBX5, CCAR2, CCDC6, CCL2, CCN1, CCN2, CCN3, CCN6, CCS, CCT6A, CD109, CD248, CD44, CD59, CD63, CD81, CDC37, CDC42, CDH11, CDV3, CENPU, CETN2, CFB, CHID1, CHMP5, CIAO1, CIRBP, CKAP4, CLIC1, CLIC4, CLIP1, CLIP2, CLN5, CLSTN1, CMBL, CNBP, CNDP2, CNN3, CNOT3, CNPY2, CNPY3, COA6, COPA, COPB1, COPB2, COPE, COPG1, COPS4, COPZ1, COPZ2, COTL1, COX17, COX5A, COX5B, CPT1C, CPT2, CRIM1, CRK, CRKL, CRTAP, CSF1, CSPG4, CSRP1, CTSA, CUL4A, CUTA, CYB5A, CYCS, CYRIB, CZIB, DAB2, DAG1, DBNL, DCD, DCN, DCPS, DCTD, DCTN1, DCTN2, DCTN4, DCUN1D1, DDAH1, DDAH2, DDB1, DDI2, DDOST, DDX1, DDX17, DDX21, DDX6, DECR1, DEK, DENR, DERA, DFFA, DHX9, DKK3, DLD, DLG1, DNM1L, DNPEP, DOHH, DPP3, DPP7, DSG1, DTD1, DUS3L, DUT, ECH1, ECI1, ECM1, EDF1, EDIL3, EEA1, EEF1A1, EEF1B2, EEF1D, EEF1G, EEF2, EFEMP1, EFEMP2, EFHD2, EFL1, EHD1, EHD2, EHD3, EHD4, EIF1B, EIF2A, EIF3A, EIF3B, EIF3F, EIF3G, EIF3I, EIF3J, EIF3K, EIF3L, ELAVL1, ELOB, ELOC, EMD, ENSA, EPN1, EPS15, ERAP2, ERH, ERO1A, ERP29, ERP44, ESYT1, ETFA, ETFB, ETHE1, EWSR1, FABP4, FABP5, FAF1, FAF2, FAHD1, FAS, FBLN1, FBN1, FDPS, FGF2, FHL2, FHL3, FKBP2, FKBP3, FKBP4, FKBP7, FKBP9, FLNA, FLNB, FLNC, FN1, FNTA, FSCN1, FST, FSTL1, FSTL3, FTO, FUBP1, FUS, G3BP1, G6PD, GAA, GAGE7, GANAB, GCSH, GET3, GGCT, GGH, GLOD4, GLRX3, GLRX5, GMFB, GNAI2, GNPTG, GNS, GOLM1, GON7, GPC1, GPNMB, GRB2, GREM1, GRHPR, GRN, GSTM3, GSTO1, GSTP1, GYS1, HAGH, HARS1, HAT1, HBD, HDAC1, HDGF, HDHD3, HEBP1, HEBP2, HERC4, HEXA, HEXB, HGS, HIBCH, HINT2, HK1, HLA-A, HLA-B, HLA-C, HMGA1, HMGB1, HMGB2, HMGB3, HMGN2, HMOX1, HNRNPC, HNRNPD, HNRNPF, HNRNPK, HNRNPL, HNRNPR, HNRNPU, HPRT1, HSD17B10, HSDL2, HSPA9, HSPB1, HSPB6, HYOU1, IDE, IDH3A, IDI1, IFT25, IGF2R, IGFBP4, IGFBP5, IGFBP6, IL6, ILF2, ILF3, INF2, INHBA, IPO5, IRS2, ITIH2, KHSRP, KIF5B, KLC1, KPNB1, KRR1, KRT7, KTN1, KYAT3, LAMA1, LAMA2, LAMA4, LAMB1, LAMB2, LAMC1, LAMP1, LAMP2, LARP1, LASP1, LDHA, LDHB, LDLR, LEMD2, LETM1, LGMN, LIMA1, LMAN2, LMNA, LMNB1, LMNB2, LMO7, LOXL2, LPP, LRP1, LSM2, LSM3, LSM4, LSM8, LTBP1, LUM, LXN, LZIC, MACF1, MANBA, MANF, MAP1A, MAP1B, MAP2, MAP4, MAT2B, MATR3, MAVS, MCM2, MCM6, MEA1, MESD, MFAP1, MFGE8, MGLL, MIF, MLEC, MMP1, MMP14, MMP2, MOB1B, MPRIP, MRC2, MSH2, MSRB3, MT-CYB, MT1E, MT1X, MTAP, MTDH, MTPN, MVP, MXRA7, MXRA8, MYDGF, MYG1, MYH1, MYH9, MYL6, MYL9, MYOF, NAGK, NAMPT, NASP, NCKAP1, NEDD8, NEK9, NENF, NEXN, NFASC, NFU1, NID1, NID2, NIT2, NME1, NME2, NMT1, NNMT, NONO, NOP56, NPC2, NPLOC4, NPM1, NPTX1, NQO1, NQO2, NRBP1, NRDC, NRP1, NUCB1, NUCB2, NUCKS1, NUDC, NUDT5, NUDT9, NUMA1, NUP43, NUTF2, OAF, OAT, OGFR, OPTN, OSTF1, OTUB1, P3H1, P4HA1, P4HA2, P4HB, PA2G4, PABPC1, PABPC4, PABPN1, PAFAH1B1, PAGE5, PAIP1, PAIP2, PAK2, PALM2AKAP2, PARK7, PARP1, PARP4, PAWR, PBDC1, PCBP1, PCBP2, PCNA, PCNP, PDCD5, PDCD6, PDE6D, PDIA3, PDIA4, PDIA6, PDXK, PEA15, PEBP1, PELP1, PEPD, PEX19, PFDN1, PFDN2, PFDN4, PFDN5, PFDN6, PGAM1, PGK1, PGM1, PGM2, PGM3, PGM5, PGS1, PHF5A, PHGDH, PHPT1, PIN1, PLAUR, PLCB3, PLEC, PLIN1, PLIN3, PLOD1, PLOD2, PLOD3, PML, PNPO, POLR2I, POLR2L, POSTN, PPIA, PPIB, PPIC, PPIF, PPIH, PPM1F, PPM1G, PPME1, PPP1CA, PPP1CB, PPP1R12A, PPP1R2, PPP1R3A, PPP2R1A, PPP4C, PPP4R2, PPP5C, PPP6R3, PRDX1, PRDX2, PRDX3, PRDX4, PRDX5, PRDX6, PREP, PRMT1, PROCR, PRPF19, PSIP1, PSMA8, PSMD1, PSMD2, PSMD3, PSMD4, PSMD5, PSMD6, PSMD7, PSMD9, PSME1, PSME2, PSME3, PSME3IP1, PSPC1, PTBP1, PTGDS, PTGFRN, PTGR1, PTK7, PTMA, PTMS, PTN, PTPA, PTPRF, PTPRK, PTX3, PUF60, PURA, PURB, PVR, PXDN, PYGB, PYGL, PYM1, PZP, QDPR, QSOX1, RAB14, RAB1A, RAB1B, RAB23, RAB2A, RAB5C, RAB7A, RABL6, RACK1, RAI14, RAN, RBBP4, RBBP7, RBM8A, RBMX, RCN1, RCN2, RCN3, RGS11, RHOA, RO60, ROBO1, RP2, RPE, RPL14, RPN1, RPN2, RRAS, RRBP1, RSU1, RTCB, RTN1, RTN3, RTN4, RTRAF, RUFY1, S100A6, SAE1, SAFB, SARNP, SART3, SCN2A, SCP2, SCRN1, SDHA, SDSL, SEC13, SELENOF, SELENOM, SERPINB2, SERPINE1, SERPINF1, SERPINF2, SET, SETD7, SF3A1, SF3A3, SF3B1, SF3B2, SF3B3, SF3B4, SF3B6, SFPQ, SFRP1, SGTA, SHOX2, SIAE, SKIC8, SKP1, SLC25A6, SMAP1, SMNDC1, SMPD1, SND1, SNRPD1, SNRPD2, SNRPD3, SNX12, SNX6, SP100, SPAG1, SPAG9, SPART, SPTBN1, SRGN, SRPRA, SRPX, SRPX2, SRSF1, SRSF2, SRSF3, SRSF9, SSBP1, STAM, STAT1, STAU1, STC1, STC2, STIP1, STMN1, STRAP, STRN3, STX12, STX4, STX6, STX7, SUMF2, SUMO3, SUPT6H, SVEP1, SYAP1, SYK, SYNC, TAF15, TBCA, TCAF1, TFG, TFPI, TFPI2, TFRC, TGM2, THBS2, THOP1, THRB, THY1, TIMM13, TIMP1, TIMP2, TIPRL, TJP2, TKFC, TKT, TLE1, TLN1, TMOD3, TMX3, TNNC2, TNNT3, TNPO1, TNS3, TOM1, TOMM22, TOP2B, TPD52L2, TPM1, TPM2, TPM3, TPM4, TPP1, TPP2, TPR, TPT1, TRAP1, TRAPPC14, TRIM28, TRIOBP, TRIP10, TRNP1, TSLIG1, TSN, TTC1, TUFM, TWF1, TWF2, TXNL1, TXNRD1, TXNRD2, TYRP1, UAP1, UBA1, UBA3, UBA5, UBE2A, UBE2H, UBE2I, UBE2K, UBE2M, UBE2N, UBE2Z, UBR4, UBR7, UBXN4, UCHL1, UCHL3, UFD1, UFM1, UGDH, UQCRB, UQCRC1, UQCRC2, UQCRH, USO1, VAMP2, VAMP3, VAPA, VASN, VASP, VAT1, VAT1L, VBP1, VCAN, VCL, VPS29, VPS35, VTA1, WASF2, WBP11, WDR1, WDR44, WDR77, XRCC5, XRCC6, YAP1, YIPF3, YKT6, ZPR1, ZYX
